Source: Rummagene, which extracts columns of genes from supplementary tables. Genes are given as human symbols even where the study used another organism, and not in the table's order.

Genes (81): LANCL2, METTL21A, MAP3K5, HELQ, SMYD5, APBB2, MTMR10, NDUFC1, TNRC18, EIF4ENIF1, PUF60, CHD9, UNC45B, HDGF, MRPS23, PCIF1, TESMIN, TOR1AIP1, EIF1B, ZMAT3, PCBD2, TUBB3, GLIPR2, RBM6, TRPM5, TMEM64, ANKRD10, HDAC5, SLC2A4, SLC36A1, ILF3, TNKS2, CAPZA2, DAGLA, GBA1, GFM1, LGALS8, TMEM127, ELAC2, LMNB1, TBC1D14, OSGIN2, PTPN5, CAPRIN1, VRK3, PCBP3, PIK3CD, LONP2, CYTH3, ZNF554, MYO1F, ZNF3, RHOT2, EFNB2, SLC39A13, PTBP3, ZCCHC2, NIPBL, NDUFA10, FUS, EIF4EBP3, ATR, EIF1, FERMT1, PIK3AP1, SLC25A29, USP39, PSMF1, QKI, ZNF641, NDUFV2, SLC10A3, KRTCAP2, STK10, SYS1, IRF1, CDH15, RERE, HDAC2, SLC25A40, REL
Column: oncotarget-05-12675-s004.xlsx-Sheet1-Supplementary_Table_S4
Caption: were in the gene body, and two were downstream of the 3′ transcription end (**Supp. Table S4**)

Paper: PMC4350356
